Paper: PMC9538224
Source: Rummagene, which extracts columns of genes from supplementary tables. Genes are given as human symbols even where the study used another organism, and not in the table's order.

Column: ENE-9999-0.nxml--Unnamed_1; ENE-9999-0.nxml--Group_of_symptoms
Genes (6): PRB3, C6orf47, BAG6, CLIC1, MSH5, GPANK1
